Source: Rummagene, which extracts columns of genes from supplementary tables. Genes are given as human symbols even where the study used another organism, and not in the table's order.

Genes (200): AATF, ABCF2, ACTA1, ACTB, ACTN1, ACTR1A, ADGRE1, AFG2B, ALB, ALDOA, ALPP, ANKRD31, ANXA2, AP2M1, ASS1, ATP5F1A, ATP5F1B, AZGP1, BLMH, BNIP1, CASP14, CBLN4, CPS1, CSDE1, CTTN, DARS1, DBR1, DCD, DDX1, DDX17, DDX18, DDX21, DDX39A, DDX3X, DDX6, DEK, DES, DHX15, DHX9, DIRAS2, DLST, DNAJC2, DSC1, DSG1, DSP, EEF1A1, EEF2, EIF2S3, EIF4B, ENO1, ESD, ETF1, EWSR1, EZR, FIP1L1, FLG2, FMR1, FSCN1, FUBP1, FUS, FXR1, FXR2, G3BP1, G3BP2, GAPDH, GARS1, GDI1, GNAI2, GRWD1, GSN, GTPBP4, H1-0, H1-3, H2AC20, H2BC21, HADHA, HBE1, HNRNPA1L3, HNRNPA2B1, HNRNPD, HNRNPH1, HNRNPH2, HNRNPK, HNRNPM, HNRNPR, HNRNPU, HNRNPUL1, HP1BP3, HRNR, HSD17B4, HSP90AA1, HSP90AB1, HSPA1L, HSPA5, HSPA6, HSPA8, HSPA9, HSPD1, IDH1, IK, ILF2, ILF3, IMMT, JUP, KHSRP, KPLCE, LDHA, LMNA, LORICRIN, LUC7L2, MAN2A1, MAP4, MAPKBP1, MCM5, MCM7, MDH2, MISP, MOGS, MSN, MTDH, NAP1L1, NCBP1, NDUFS1, NONO, NPM1, NSRP1, PABPC1, PABPC4, PABPN1, PALLD, PDF, PDIA6, PFKFB2, PFKP, PGK1, PHGDH, PKM, PKP3, PNPT1, PPIA, PRDX1, PRDX2, PTBP1, RACK1, RAVER1, RBBP7, RBM14, RBMX, RCC2, RDX, RPL18, RPL27A, RPL3, RPL4, RPL6, RPL7A, RPL8, RPSA, RTCB, RUVBL1, S100A8, SDHA, SEC23A, SEPTIN11, SEPTIN9, SERBP1, SET, SFPQ, SHMT2, SLC25A3, SLC25A5, SLC25A6, SLC3A2, SNRNP70, SORBS2, SRP72, SSRP1, TAF15, TARS1, TFG, TKT, TMPO, TPI1, TUBA1C, TUBA4A, TUBB, TUBB4A, TUBB4B, TUFM, UBA52, UBAP2L, UBE2B, VIM, VPS35, WDR91, XRCC5, YBX1, YWHAH, ZNF26, ZNF326
Column: ADVS-12-2415530-s004.xlsx-Proteins-Gene_Symbol

Paper: PMC12140329
